Paper: PMC11443854
Source: Rummagene, which extracts columns of genes from supplementary tables. Genes are given as human symbols even where the study used another organism, and not in the table's order.

Column: Table1.xlsx-Supplementary_Table_8-Unnamed_6
Genes (11): TTC1, NFIB, SVOP, AOX1, RIT2, CBX4, PHACTR3, ADGRL3, BCL2, CEP83, CDK20

Column: Table1.xlsx-Supplementary_Table_9-geneID
Genes (6): CBX4, RIT2, AOX1, BCL2, PHACTR3, CDK20
